Paper: PMC13813419 (part 1 of 4)
Source: Rummagene, which extracts columns of genes from supplementary tables. Genes are given as human symbols even where the study used another organism, and not in the table's order.

Column: 13073_2026_1752_MOESM4_ESM.xlsx-Table_GenKI-List_of_DEGs_predicted_by_GenKI_using_only_WT_data
Genes (64): ACTN4, AGER, AKAP5, ANXA2, CCN1, CCND2, CD24, CD74, CLDN3, CLDN7, CLIC5, CLU, CTSH, DDC, EMB, EPCAM, F3, FOS, GAS6, HOPX, ID2, IER2, IGFBP2, IGFBP7, JUN, JUNB, KRT18, KRT19, KRT8, LAMC2, LGALS3, LMO7, MAL, MBIP, MFGE8, NAPSA, NDNF, NKX2-1, NNAT, NPC2, PAICS, PHLDA1, PLOD2, POPDC3, PRNP, PTMA, RAB25, RGCC, RNASE4, RPS2, RTKN2, S100A10, S100A11, S100A6, SFTA2, SFTPC, SFTPD, SPOCK2, TIMP3, TMEM108, TMSB4X, TPPP3, TUBA1A, WFDC2

Column: 13073_2026_1752_MOESM7_ESM.xlsx-Disease-TF-ASD
Genes (129): ADNP, AFF2, AR, ARID1B, ARID2, ARNT2, ARX, ASH1L, BAZ2B, BCL11A, BCL11B, CAMTA2, CASZ1, CC2D1A, CIC, CSDE1, CTCF, CTNNB1, CUX1, CUX2, DEAF1, DLX6, DNMT3A, EGR3, EP300, ERG, ESR2, ESRRB, FEZF2, FOXG1, FOXP1, FOXP2, GLIS1, GTF2I, HCFC1, HIVEP2, HIVEP3, IKZF1, ILF2, JARID2, KDM2A, KDM2B, KDM4B, KDM4C, KDM5B, KLF16, KLF7, KMT2A, KMT2C, LHX2, MBD1, MBD3, MBD4, MECP2, MEF2C, MEIS2, MKX, MNT, MTF1, MYT1L, NCOA1, NCOR1, NF1, NFE2L3, NFIA, NFIB, NFIX, NKX2-2, NPAS2, NR1D1, NR2F1, NR3C2, NR4A2, PAX6, PBX1, PHF21A, PHF8, POU3F3, RERE, RFX3, RFX4, RFX7, RORA, RORB, SATB2, SETBP1, SETDB1, SETDB2, SIN3A, SKI, SMAD4, SMARCA4, SMARCC2, SND1, SON, SOX5, SOX6, SPEN, SRCAP, SSRP1, TAF1, TBR1, TCF4, TCF7L2, TERF2, TET2, TFE3, THRA, TSHZ1, TSHZ3, VEZF1, YY1, ZBTB16, ZBTB18, ZBTB20, ZBTB21, ZBTB47, ZBTB7A, ZFHX3, ZFX, ZMIZ1, ZNF18, ZNF292, ZNF385B, ZNF462, ZNF517, ZNF711, ZNF774, ZNF827

Column: 13073_2026_1752_MOESM7_ESM.xlsx-Disease-TF-ADHD
Genes (55): ADNP, ARID2, ARX, ASH1L, BHLHE40, BMAL1, CIC, CLOCK, CREM, CSRNP3, DEAF1, ELK3, FLI1, FOXP2, GTF2I, GTF2IRD1, HCFC1, HIVEP1, KMT2A, MECP2, MEF2C, MITF, MLXIPL, MNT, MTA2, MXD1, MYT1, NF1, NFKB1, NR3C1, NR3C2, NR4A2, PCGF2, PMS1, RARA, RERE, RREB1, RXRG, SATB2, SETBP1, SIN3A, SKI, SOX5, STAT6, TCF4, TERF1, THRA, THRB, TSHZ1, ZFPM2, ZNF292, ZNF41, ZNF615, ZNF711, ZNF81

Column: 13073_2026_1752_MOESM7_ESM.xlsx-Disease-TF-Microcephaly
Genes (79): ADNP, ARID1A, ARID1B, ARID2, ARX, BCL11A, BPTF, BRCA1, CC2D1A, CCDC88A, CTBP1, CTCF, CTNNB1, DEAF1, DNMT3A, EMX2, EP300, FEZF2, FOXG1, FOXP2, GLI2, GTF2I, GTF2IRD1, HCFC1, HES1, HMGA2, HMGB3, KDM5B, KMT2A, KMT2C, MAFB, MECP2, MEIS2, MYCN, NEUROD2, NF1, NR2E1, PAX6, PBX1, PCGF2, PIAS4, PRDM16, RARA, RB1, RBPJ, RERE, RREB1, RXRG, SALL1, SATB2, SIN3A, SKI, SMAD4, SMARCA4, SMARCB1, SMARCC2, SMARCE1, SOX11, SOX2, SOX4, SP110, SRF, STAT3, TAF1, TCF4, TGIF1, TP53, TRPS1, XPA, ZBTB16, ZBTB18, ZEB2, ZIC1, ZMIZ1, ZNF148, ZNF292, ZNF335, ZNF513, ZNF592

Column: 13073_2026_1752_MOESM7_ESM.xlsx-Disease-TF-BP
Genes (86): ARID3B, ATF4, ATF5, BCL11B, BHLHE40, BHLHE41, BMAL1, BMAL2, CARF, CASZ1, CEBPZ, CLOCK, CREB1, CTNNB1, CUX1, CUX2, DDIT3, DLX1, DMTF1, DNMT1, DNMT3A, EGR1, EGR3, ESR1, ESR2, ETV5, FLI1, FOXO3, GTF2A1, HIF1A, HLF, HMGB1, HMGXB4, KLF6, LITAF, MECP2, MTA2, MXD1, NCOR2, NFATC3, NFE2L2, NFIA, NFIX, NFKB1, NFYC, NPAS2, NPAS3, NR1D1, NR2E1, NR3C1, NR3C2, NR4A2, NR4A3, PBRM1, POU3F1, POU3F2, PPARD, PPARG, PPARGC1A, RARA, RERE, RFX4, RORA, RORB, RREB1, RXRG, SND1, SP4, SREBF2, STAT1, STAT5B, TCF3, TCF4, TCF7L2, THRA, TP53, TSHZ1, TWIST2, XBP1, ZBTB20, ZFPM2, ZNF493, ZNF577, ZNF592, ZNF615, ZNF740

Column: 13073_2026_1752_MOESM7_ESM.xlsx-Disease-TF-MDD
Genes (88): AHR, AR, BBX, BHLHE40, BHLHE41, CAMTA1, CAPN15, CARF, CC2D1A, CEBPZ, CLOCK, CREB1, CREB3L1, CREM, CUX1, DEAF1, DMTF1, DNMT1, EGR1, ELK3, ESR1, ESR2, ESRRB, ESRRG, FOS, FOSB, FOXP2, GABPA, HDAC2, HIF1A, HLF, JUN, JUNB, JUND, KHSRP, KLF11, KLF12, KMT2A, LIN28B, MBD2, MECP2, MEF2C, MYT1L, NFE2L2, NPAS2, NPAS3, NR1D1, NR1H2, NR1H3, NR3C1, NR3C2, NR4A1, NR4A2, OLIG1, PATZ1, PBRM1, POU3F1, PPARG, PPARGC1A, RERE, REST, RORA, SOX5, SOX6, SOX9, SP4, STAT1, STAT3, STAT5B, TCF3, TCF4, TCF7L2, TEF, TFCP2, TOX2, WDHD1, XBP1, ZBTB16, ZBTB20, ZFHX3, ZFPM2, ZHX3, ZNF326, ZNF34, ZNF469, ZNF536, ZNF615, ZSCAN31

Column: 13073_2026_1752_MOESM7_ESM.xlsx-Disease-TF-SCZ
Genes (185): ADNP, ADNP2, AFF3, AR, ARID2, ARID3B, ARNT, ARNT2, ARX, ASCL1, ATF3, ATF4, BBX, BCL11A, BCL11B, BHLHE40, BRCA1, CARF, CLOCK, CNBP, CPEB1, CREB1, CREM, CTCF, CTNNB1, CUX1, CUX2, DLX1, DMTF1, DNMT1, DNMT3A, DR1, EGR1, EGR3, EGR4, ELK3, EMX1, EMX2, EP300, ERG, ESR1, ESR2, ESRRA, EZH2, FLI1, FOS, FOSB, FOXG1, FOXN3, FOXO3, FOXO6, FOXP1, FOXP2, FUBP1, GABPA, GATAD2A, GLIS3, GTF3A, HCFC1, HDAC1, HDAC2, HDAC3, HIF1A, HIVEP2, HMGA1, IRF3, JARID2, JUN, KDM2B, KDM4C, KDM5B, KLF12, KLF5, KLF6, KMT2A, KMT2C, LHX2, LHX6, LIN28B, LRRFIP1, MBD2, MDM2, MECP2, MEF2A, MEF2C, MYT1L, NEUROD2, NFATC2, NFATC3, NFE2L2, NFIB, NFKB1, NONO, NPAS1, NPAS2, NPAS3, NPAS4, NR2E1, NR3C1, NR3C2, NR4A1, NR4A2, NR4A3, OLIG2, PARP1, PAX6, PBRM1, PBX2, PDCD11, PHB1, PKNOX2, PML, POU3F1, POU3F2, PPARA, PPARG, PPARGC1A, PURA, RARA, RARB, RARG, RBPJ, RELA, RERE, REST, RFX1, RORA, RREB1, RUNX1, RXRB, SATB2, SETDB1, SKIL, SMAD3, SMAD4, SMAD5, SMARCA1, SOX10, SOX5, SOX6, SP1, SP4, SREBF1, SREBF2, SRF, STAT1, SUB1, TBP, TBPL1, TBR1, TCF4, TCF7L2, TEAD1, TET1, TET2, THRA, THRB, TOX, TP53, TSHZ1, WDHD1, XBP1, YY1, ZBED4, ZBTB20, ZEB1, ZEB2, ZFPM2, ZKSCAN3, ZKSCAN4, ZNF385B, ZNF45, ZNF480, ZNF521, ZNF530, ZNF536, ZNF565, ZNF615, ZNF74, ZNF740, ZNF823, ZSCAN12, ZSCAN23, ZSCAN31, ZSCAN9

Column: 13073_2026_1752_MOESM7_ESM.xlsx-Disease-TF-AD
Genes (190): ABL1, ADNP, AFF1, AHR, APEX1, AR, ARID4B, ATF2, ATF4, ATF6, BACH1, BCL6, BHLHE40, BMAL1, BMAL2, BPTF, BRCA1, CASZ1, CEBPB, CEBPD, CEBPZ, CIZ1, CLOCK, CREB1, CREB3, CREB3L1, CTBP1, CTCF, CTNNB1, CUX1, DDIT3, DLX5, DNMT1, EGR1, ELK1, ELK3, ENO1, EP300, ERG, ESR1, ESR2, ESRRA, ETS2, EZH2, FHL2, FOS, FOSB, FOXO1, FOXO3, GABPA, GLI2, GLI3, GLIS1, GLIS3, HDAC1, HDAC2, HDAC3, HIF1A, HMGA1, HMGB1, HMGB2, HSF1, IRF2, IRF3, JUN, JUNB, JUND, KCNIP3, KHSRP, KLF8, KMT2A, L3MBTL4, LHX2, LIN28B, MAF1, MAZ, MBD2, MECP2, MEF2A, MEF2C, MEF2D, MZF1, NEUROD6, NFATC2, NFATC3, NFE2L1, NFE2L2, NFIA, NFIB, NFIC, NFIX, NFKB1, NR1H2, NR1H3, NR2C2, NR2F6, NR3C1, NR3C2, NR4A2, NR4A3, NRF1, OLIG2, PARP1, PAX6, PHB1, PIN1, PLAG1, PML, POU2F1, PPARA, PPARD, PPARG, PPARGC1A, PRDM6, PRRX1, PURA, RB1, RCOR1, RELA, RELB, REST, RORA, RREB1, RUNX1, RXRA, SFPQ, SKIL, SMAD1, SMAD2, SMAD7, SND1, SOX2, SOX5, SOX6, SP1, SP4, SPEN, SPI1, SREBF2, SRF, ST18, STAT1, STAT3, TAX1BP1, TBP, TBPL1, TCF3, TCF4, TCF7L2, TERF1, TERF2, TET1, TET2, TFAM, TFCP2, TFDP1, TFEB, THRA, TOPORS, TP53, TP63, TSC22D3, TSHZ1, TULP4, UBP1, UBTF, USF1, USF2, WDHD1, XBP1, YBX1, YY1, ZBTB4, ZFHX3, ZGLP1, ZIC1, ZNF217, ZNF224, ZNF232, ZNF236, ZNF253, ZNF292, ZNF415, ZNF423, ZNF436, ZNF569, ZNF608, ZNF629, ZNF813, ZSCAN1

Column: 13073_2026_1752_MOESM7_ESM.xlsx-Disease-TF-PD
Genes (123): ABL1, AFF1, AFF2, AHR, APEX1, AR, ARID2, ASCL1, ATF2, ATF4, BMAL1, BMAL2, CEBPB, CLOCK, CNBP, CREB1, CTNNB1, CUX1, DDIT3, DNAJC1, DNMT1, EGR1, ELK3, ERG, ESR1, ESR2, ESRRG, EZH2, FOSL2, FOXO1, FOXO3, FUBP1, GABPA, GLI2, GLIS1, HDAC1, HDAC2, HIF1A, HIF3A, HIVEP3, HLF, HMGB1, HMGXB3, HSF1, KHSRP, KLF6, KLF9, KMT2A, MBD2, MECOM, MEF2C, MEF2D, MTA1, MYCN, NEUROD6, NFE2L1, NFE2L2, NFKB1, NPAS2, NR2C1, NR3C1, NR3C2, NR4A1, NR4A2, NRF1, PARP1, PHB1, PIAS2, PIN1, PLAG1, POU2F1, PPARA, PPARD, PPARG, PPARGC1A, PRDM2, PRDM6, PRRX1, RB1, REL, REST, RREB1, RUNX1, RXRA, SALL1, SATB2, SKIL, SMARCA1, SOX2, SOX6, SP1, SREBF1, STAT1, STAT3, STAT4, TAF1, TBP, TCF3, TEF, TET1, TET2, TFAM, TFB1M, TFDP2, TFEB, THAP1, TOX3, TP53, TP63, UBTF, XBP1, ZFP90, ZFPM1, ZGLP1, ZNF184, ZNF253, ZNF436, ZNF512B, ZNF569, ZNF629, ZNF646, ZNF746, ZSCAN21

Column: 13073_2026_1752_MOESM7_ESM.xlsx-Disease-TF-Thrombophilia
Genes (9): AHR, BMAL1, BRCA1, CLOCK, ESR1, HMGB1, PLSCR1, STAT4, WDHD1

Column: 13073_2026_1752_MOESM7_ESM.xlsx-Disease-TF-MI
Genes (64): AFF1, AHR, ARID3B, ATF4, BRCA1, CAMTA1, CLOCK, CPEB1, CREB1, CTNNB1, CUX1, DEAF1, DNMT1, DNMT3A, EGR1, ESR1, ESR2, EZH2, GABPA, HDAC1, HDAC2, HDAC3, HIF1A, HIVEP2, HMGB1, KCNIP3, KLF9, KMT2A, MECP2, NCOR1, NFE2L2, NFIA, NFIB, NFIC, NFIX, NFKB1, NPAS4, NR1D1, NR2F1, NR3C1, NR3C2, NR4A1, NR4A2, PARP1, PAX6, PMS1, PPARA, PPARD, PPARG, PPARGC1A, RARA, REL, REST, SMAD2, STAT1, STAT3, STAT4, STAT5B, TFAM, THRA, TP53, TP63, WDHD1, ZGLP1

Column: 13073_2026_1752_MOESM7_ESM.xlsx-ASD-Gene
Genes (1169): ABAT, ABCA10, ABCA13, ABCA7, ABCE1, ABL2, ACE, ACHE, ACTB, ACTL6B, ACTN4, ACY1, ADA, ADCY3, ADCY5, ADGRL1, ADK, ADNP, ADORA2A, ADORA3, ADRB2, ADSL, ADSS2, AFF2, AGAP1, AGAP2, AGAP5, AGBL4, AGMO, AGO1, AGO2, AGO3, AGO4, AGTR2, AHDC1, AHI1, AHNAK, AKAP9, ALDH1A3, ALDH1L1, ALDH5A1, ALG6, AMPD1, AMT, ANK2, ANK3, ANKRD11, ANKRD17, ANKS1B, ANP32A, ANXA1, AP1S2, AP2M1, AP2S1, APBA2, APBB1, APH1A, AR, ARF3, ARHGAP11B, ARHGAP32, ARHGAP5, ARHGEF10, ARHGEF2, ARHGEF9, ARID1B, ARID2, ARNT2, ARX, ASAP2, ASB14, ASH1L, ASMT, ASPM, ASTN2, ASXL3, ATP10A, ATP1A1, ATP1A3, ATP2B1, ATP2B2, ATP6V0A2, ATRX, AUTS2, AVPR1A, AVPR1B, AZGP1, BACE1, BAIAP2L1, BAZ2B, BBS4, BCAS1, BCKDK, BCL11A, BCL11B, BCORL1, BICDL1, BICRA, BIRC6, BRAF, BRCA2, BRD4, BRINP3, BRSK2, BRWD3, BST1, BTAF1, BTRC, C12orf57, C15orf62, C4B, CA6, CACNA1A, CACNA1B, CACNA1C, CACNA1D, CACNA1E, CACNA1F, CACNA1G, CACNA1H, CACNA1I, CACNA2D1, CACNA2D3, CACNB1, CACNB2, CACNG2, CADM1, CADM2, CADPS, CADPS2, CAMK2A, CAMK2B, CAMK2D, CAMK4, CAMTA2, CAPN12, CAPRIN1, CARD11, CASK, CASKIN1, CASZ1, CAT, CBX1, CC2D1A, CCDC88C, CCDC91, CCIN, CCNG1, CCNK, CCSER1, CCT4, CD276, CD38, CD99L2, CDC42BPB, CDH10, CDH11, CDH13, CDH2, CDH22, CDH8, CDH9, CDK13, CDK16, CDK19, CDK5RAP2, CDK8, CDKL5, CDON, CECR2, CELF2, CELF4, CELF6, CEP135, CEP290, CEP41, CERT1, CGNL1, CHAMP1, CHD1, CHD2, CHD3, CHD7, CHD8, CHD9, CHKB, CHM, CHMP1A, CHRM3, CHRNA7, CHRNB3, CHST2, CIB2, CIC, CLASP1, CLCN4, CLIP2, CLN8, CLTCL1, CMIP, CMPK2, CNGB3, CNKSR2, CNOT1, CNOT3, CNR1, CNTN3, CNTN4, CNTN5, CNTN6, CNTNAP2, CNTNAP3, CNTNAP4, CNTNAP5, COL28A1, CORO1A, CPEB4, CPSF7, CPT2, CPZ, CREBBP, CSDE1, CSMD1, CSMD3, CSNK1E, CSNK1G1, CSNK2A1, CSNK2B, CTCF, CTNNA2, CTNNA3, CTNNB1, CTNND2, CTR9, CTTNBP2, CUL3, CUL7, CUX1, CUX2, CX3CR1, CYFIP1, CYLC2, CYP11B1, CYP27A1, DAGLA, DAPP1, DCC, DDC, DDHD2, DDX23, DDX3X, DDX53, DEAF1, DENR, DEPDC5, DGKI, DHCR7, DHX30, DHX9, DIP2A, DIP2C, DIPK2A, DISC1, DIXDC1, DLG1, DLG2, DLG4, DLGAP1, DLGAP2, DLGAP3, DLL1, DLX2, DLX3, DLX6, DMD, DMPK, DMWD, DMXL2, DNAH10, DNAH17, DNAH3, DNER, DNM1, DNMT3A, DOCK1, DOCK4, DOCK8, DOLK, DPP10, DPP3, DPP4, DPP6, DPYD, DPYSL2, DPYSL3, DRD1, DRD2, DRD3, DSCAM, DST, DUSP15, DVL3, DYDC1, DYDC2, DYNC1H1, DYRK1A, EBF3, ECPAS, EEF1A2, EFR3A, EGR3, EHMT1, EIF3G, EIF4E, EIF4G1, EIF5A, ELAVL2, ELAVL3, ELOVL2, ELP2, ELP4, EMSY, EN2, ENPP1, EP300, EP400, EPC2, EPHA1, EPHB1, EPHB2, EPPK1, ERBIN, ERG, ERMN, ESR2, ESRRB, ETFB, EXOC3, EXOC5, EXOC6, EXOC6B, EXT1, FABP4, FABP5, FAM47A, FAN1, FAT1, FBN1, FBRSL1, FBXL13, FBXO11, FBXO33, FBXO40, FCRL6, FEZF2, FGA, FGF13, FGF14, FGFR1, FHIT, FLNA, FMR1, FOXG1, FOXP1, FOXP2, FRG1, FRK, FRMD5, FRMPD4, FRYL, FXN, G3BP2, GABBR2, GABRA3, GABRA4, GABRB2, GABRB3, GABRG2, GABRG3, GALNT10, GALNT13, GALNT14, GALNT2, GALNT8, GAS2, GATM, GBE1, GDA, GFAP, GGNBP2, GIGYF1, GIGYF2, GLIS1, GLO1, GLRA2, GNAI1, GNAS, GNB1L, GNB2, GPC4, GPC5, GPC6, GPD2, GPHN, GPR37, GPR85, GPX1, GRB10, GRIA1, GRIA2, GRIA3, GRID1, GRID2, GRID2IP, GRIK2, GRIK3, GRIK4, GRIK5, GRIN1, GRIN2A, GRIN2B, GRIP1, GRK4, GRM5, GRM7, GSTM1, GTF2I, GUCY1A2, H1-4, H2BC11, H4C11, H4C3, H4C5, HACE1, HCFC1, HCN1, HDAC4, HDAC8, HDLBP, HECTD4, HECW2, HEPACAM, HERC1, HERC2, HIVEP2, HIVEP3, HLA-A, HLA-B, HLA-DPB1, HLA-DRB1, HLA-G, HMGN1, HNRNPD, HNRNPF, HNRNPH2, HNRNPK, HNRNPR, HNRNPU, HNRNPUL2, HOMER1, HOXA1, HRAS, HS3ST5, HSD11B1, HTR1B, HTR3A, HTR3C, HUWE1, HYDIN, ICA1, IGF1, IKZF1, IL1R2, IL1RAPL1, IL1RAPL2, ILF2, IMMP2L, INPP1, INTS1, INTS6, IQGAP3, IQSEC2, IRF2BPL, ITGA8, ITGB3, ITPR1, ITSN1, JARID2, JMJD1C, KANK1, KANSL1, KAT2B, KAT6A, KAT6B, KATNAL1, KATNAL2, KCNA2, KCNA3, KCNB1, KCNC1, KCNC2, KCND2, KCND3, KCNH5, KCNJ10, KCNJ15, KCNK7, KCNMA1, KCNQ2, KCNQ3, KCNS3, KCTD13, KDM1B, KDM2A, KDM2B, KDM3A, KDM3B, KDM4B, KDM4C, KDM5A, KDM5B, KDM5C, KDM6A, KDM6B, KHDRBS2, KIAA0232, KIAA1586, KIF13B, KIF14, KIF1A, KIF5C, KIRREL3, KIZ, KLF16, KLF7, KLHL20, KMT2A, KMT2C, KMT2E, KMT5B, KNG1, KPTN, KRR1, KRT26, LAMA1, LAMB1, LAS1L, LDB1, LDLR, LEMD3, LEO1, LEP, LHX2, LILRB2, LIN7B, LMTK3, LMX1B, LNPK, LRBA, LRFN2, LRFN5, LRP1, LRP2, LRRC1, LRRC4, LRRC4C, LZTR1, LZTS2, MACF1, MACROD2, MAGEC3, MAGEL2, MAOA, MAOB, MAP1A, MAP1B, MAP4K1, MAP4K4, MAPK3, MAPK8IP1, MAPT, MARK1, MARK2, MAST3, MBD1, MBD3, MBD4, MBD5, MBD6, MBOAT7, MCM4, MCM6, MCPH1, MDGA2, MECP2, MED12L, MED13, MED13L, MED23, MEF2C, MEGF10, MEGF11, MEIS2, MEMO1, MET, METTL26, MFRP, MIB1, MINK1, MKX, MLANA, MNT, MRTFB, MSANTD2, MSL2, MSL3, MSR1, MSRA, MSX2, MTF1, MTHFR, MTOR, MTSS2, MUC12, MUC4, MYCBP2, MYH10, MYH4, MYH9, MYLK, MYO16, MYO1E, MYO5A, MYO5C, MYO9B, MYOCD, MYT1L, NAA10, NAA15, NAALADL2, NACC1, NASP, NAV2, NAV3, NBEA, NCAPH2, NCKAP1, NCKAP5, NCOA1, NCOR1, NDUFA5, NEGR1, NEO1, NEXMIF, NF1, NFE2L3, NFIA, NFIB, NFIX, NINL, NIPA1, NIPA2, NIPBL, NKX2-2, NLGN1, NLGN2, NLGN3, NLGN4X, NLGN4Y, NOTCH1, NOVA2, NPAS2, NPFFR2, NPTN, NR1D1, NR2F1, NR3C2, NR4A2, NRCAM, NRP2, NRXN1, NRXN2, NRXN3, NSD1, NSD2, NSMCE3, NTNG1, NTNG2, NTRK1, NTRK2, NTRK3, NUAK1, NUDCD2, NUP133, NUP155, NXF1, NXPH1, OCRL, OFD1, OPHN1, OR1C1, OR2M4, OR2T10, OR52M1, OTUD7A, OTX1, OXT, OXTR, P2RX5, P4HA2, PABPC1, PACS1, PACS2, PAFAH1B2, PAH, PAK1, PAK2, PAPOLG, PARD3B, PATJ, PAX5, PAX6, PBX1, PC, PCCA, PCCB, PCDH10, PCDH11X, PCDH15, PCDH19, PCDH9, PCDHA1, PCDHA10, PCDHA11, PCDHA12, PCDHA13, PCDHA2, PCDHA3, PCDHA4, PCDHA5, PCDHA6, PCDHA7, PCDHA8, PCDHA9, PCDHAC1, PCDHAC2, PCLO, PCM1, PDCD1, PDE1C, PDE3B, PDHA1, PDK2, PDZD8, PEBP4, PER1, PER2, PEX7, PHB1, PHF12, PHF14, PHF2, PHF21A, PHF3, PHF7, PHF8, PHIP, PHLPP1, PHRF1, PIK3CA, PIK3CG, PIK3R2, PITX1, PJA1, PLAUR, PLCB1, PLCD4, PLEKHA8, PLN, PLPPR4, PLXNA3, PLXNA4, PLXNB1, PNPLA7, POGZ, POLA2, POLR2A, POLR3A, POMGNT1, POMT1, PON1, POT1, POU3F3, PPFIA1, PPFIA3, PPM1D, PPP1R1B, PPP1R9B, PPP2CA, PPP2R1B, PPP2R5D, PPP3CA, PPP5C, PREX1, PRICKLE1, PRICKLE2, PRKAR1B, PRKCA, PRKCB, PRKD1, PRKD2, PRKDC, PRKN, PRODH, PRPF19, PRPF39, PRPF8, PRR12, PRR14L, PRUNE2, PSD3, PSMD11, PSMD12, PSMD6, PTBP2, PTCHD1, PTDSS1, PTEN, PTGS2, PTK7, PTPN11, PTPN4, PTPRB, PTPRC, PTPRT, PXDN, PYHIN1, QRICH1, RAB11FIP5, RAB2A, RAB39B, RAB43, RAC1, RAD21, RAD21L1, RAI1, RALA, RALGAPB, RANBP17, RAPGEF4, RASSF5, RBBP5, RBFOX1, RBM27, REEP3, RELN, RERE, RFX3, RFX4, RFX7, RGS7, RHEB, RHOXF1, RIMS1, RIMS2, RIMS3, RIT2, RLIM, RNF135, RNF25, RNF38, ROBO2, RORA, RORB, RPH3A, RPL10, RPS6KA2, RPS6KA3, RSRC1, RUNX1T1, SACS, SAE1, SAMD11, SASH1, SATB1, SATB2, SBF1, SCAF1, SCAF4, SCFD2, SCGN, SCN1A, SCN2A, SCN4A, SCN8A, SCN9A, SCP2, SDC2, SEMA5A, SENP1, SENP6, SERPINE1, SET, SETBP1, SETD1A, SETD1B, SETD2, SETD5, SETDB1, SETDB2, SEZ6L2, SF3B1, SGSH, SGSM3, SH3RF1, SH3RF3, SHANK1, SHANK2, SHANK3, SHOX, SIK1, SIN3A, SIN3B, SKI, SLC12A5, SLC1A1, SLC1A2, SLC22A15, SLC22A9, SLC23A1, SLC24A2, SLC25A12, SLC25A27, SLC25A39, SLC27A4, SLC29A4, SLC35B1, SLC35G1, SLC38A10, SLC45A1, SLC4A10, SLC6A1, SLC6A3, SLC6A4, SLC6A8, SLC7A3, SLC7A5, SLC7A7, SLC9A6, SLC9A9, SLCO1B3, SLFN5, SLITRK2, SLITRK5, SMAD4, SMARCA2, SMARCA4, SMARCC2, SMC1A, SMC3, SMG6, SMURF1, SNAP25, SNCAIP, SND1, SNTG2, SNX14, SNX5, SOD1, SON, SORCS3, SOS2, SOX5, SOX6, SPARCL1, SPAST, SPEN, SPP2, SPRY2, SPTBN1, SRCAP, SRGAP3, SRPRA, SRRM2, SRSF1, SRSF11, SSRP1, ST7, ST8SIA2, STAG1, STK39, STX1A, STXBP1, STXBP5, STYK1, SUPT16H, SYAP1, SYBU, SYCE1, SYN1, SYN2, SYNCRIP, SYNE1, SYNGAP1, SYNJ1, SYP, SYT1, SYT17, TAF1, TAF1C, TAF4, TAF6, TANC2, TAOK1, TAOK2, TBC1D23, TBC1D31, TBC1D5, TBCEL, TBCK, TBL1X, TBL1XR1, TBR1, TBX1, TBX22, TCEAL1, TCF20, TCF4, TCF7L2, TDO2, TECTA, TEK, TERB2, TERF2, TET2, TET3, TFB2M, TFE3, TGM1, THBS1, THRA, TLE3, TLK2, TM4SF19, TM4SF20, TM9SF4, TMEM134, TMEM39B, TMLHE, TNPO3, TNRC6B, TNRC6C, TNS2, TOP2B, TOP3B, TPO, TRAF7, TRAPPC2L, TRAPPC6B, TRAPPC9, TRIM23, TRIM32, TRIM33, TRIM8, TRIO, TRIP12, TRPC4, TRPC5, TRPC6, TRPM1, TRPM3, TRPM6, TRRAP, TSC1, TSC2, TSHZ1, TSHZ3, TSLIG3C, TSPAN17, TSPAN4, TSPAN7, TSPOAP1, TTI2, TTN, TUBGCP5, U2AF2, UBAP2L, UBE2H, UBE3A, UBE3C, UBN2, UBR1, UBR5, UIMC1, UNC13A, UNC5D, UNC79, UNC80, UPF2, UPF3B, USH2A, USP15, USP27X, USP30, USP45, USP7, USP9X, USP9Y, VAMP2, VASH1, VCP, VDR, VEZF1, VIL1, VPS13B, VPS54, VSIG4, VWA7, WAC, WASF1, WDFY3, WDFY4, WDR26, WDR37, WDR5, WNK3, WNT1, WWOX, WWP1, XPC, XPO1, XRCC6, YEATS2, YTHDC2, YWHAE, YWHAG, YWHAZ, YY1, ZBTB16, ZBTB18, ZBTB20, ZBTB21, ZBTB47, ZBTB7A, ZC3H11A, ZC3H4, ZFHX3, ZFX, ZFYVE26, ZMIZ1, ZMYM2, ZMYM3, ZMYND11, ZMYND8, ZNF18, ZNF292, ZNF385B, ZNF462, ZNF517, ZNF548, ZNF559, ZNF626, ZNF711, ZNF713, ZNF774, ZNF804A, ZNF827, ZSWIM6, ZWILCH

Column: 13073_2026_1752_MOESM7_ESM.xlsx-ASD-ensembl-id
Genes (1166): ABAT, ABCA10, ABCA13, ABCA7, ABCE1, ABL2, ACE, ACHE, ACTB, ACTL6B, ACTN4, ACY1, ADCY3, ADCY5, ADGRL1, ADK, ADNP, ADORA2A, ADORA3, ADRB2, ADSL, ADSS2, AFF2, AGAP1, AGAP2, AGAP5, AGBL4, AGMO, AGO1, AGO2, AGO3, AGO4, AGTR2, AHDC1, AHI1, AHNAK, AKAP9, ALDH1A3, ALDH1L1, ALDH5A1, ALG6, AMPD1, AMT, ANK2, ANK3, ANKRD11, ANKRD17, ANKS1B, ANP32A, ANXA1, AP1S2, AP2M1, AP2S1, APBA2, APBB1, APH1A, ARF3, ARHGAP11B, ARHGAP32, ARHGAP5, ARHGEF10, ARHGEF2, ARHGEF9, ARID1B, ARID2, ARNT2, ARX, ASAP2, ASB14, ASH1L, ASMT, ASPM, ASTN2, ASXL3, ATP10A, ATP1A1, ATP1A3, ATP2B1, ATP2B2, ATP6V0A2, ATRX, AUTS2, AVPR1A, AVPR1B, AZGP1, BACE1, BAIAP2L1, BAZ2B, BBS4, BCAS1, BCKDK, BCL11A, BCL11B, BCORL1, BICDL1, BICRA, BIRC6, BRAF, BRCA2, BRD4, BRINP3, BRSK2, BRWD3, BST1, BTAF1, BTRC, C12orf57, C15orf62, C4B, CA6, CACNA1A, CACNA1B, CACNA1C, CACNA1D, CACNA1E, CACNA1F, CACNA1G, CACNA1H, CACNA1I, CACNA2D1, CACNA2D3, CACNB1, CACNB2, CACNG2, CADM1, CADM2, CADPS, CADPS2, CAMK2A, CAMK2B, CAMK2D, CAMK4, CAMTA2, CAPN12, CAPRIN1, CARD11, CASK, CASKIN1, CASZ1, CAT, CBX1, CC2D1A, CCDC88C, CCDC91, CCIN, CCNG1, CCNK, CCSER1, CCT4, CD276, CD38, CD99L2, CDC42BPB, CDH10, CDH11, CDH13, CDH2, CDH22, CDH8, CDH9, CDK13, CDK16, CDK19, CDK5RAP2, CDK8, CDKL5, CDON, CECR2, CELF2, CELF4, CELF6, CEP135, CEP290, CEP41, CERT1, CGNL1, CHAMP1, CHD1, CHD2, CHD3, CHD7, CHD8, CHD9, CHKB, CHM, CHMP1A, CHRM3, CHRNA7, CHRNB3, CHST2, CIB2, CIC, CLASP1, CLCN4, CLIP2, CLN8, CLTCL1, CMIP, CMPK2, CNGB3, CNKSR2, CNOT1, CNOT3, CNR1, CNTN3, CNTN4, CNTN5, CNTN6, CNTNAP2, CNTNAP3, CNTNAP4, CNTNAP5, COL28A1, CORO1A, CPEB4, CPSF7, CPT2, CPZ, CREBBP, CSDE1, CSMD1, CSMD3, CSNK1E, CSNK1G1, CSNK2A1, CSNK2B, CTCF, CTNNA2, CTNNA3, CTNNB1, CTNND2, CTR9, CTTNBP2, CUL3, CUL7, CUX1, CUX2, CX3CR1, CYFIP1, CYLC2, CYP11B1, CYP27A1, DAGLA, DAPP1, DCC, DDC, DDHD2, DDX23, DDX3X, DDX53, DEAF1, DENR, DEPDC5, DGKI, DHCR7, DHX30, DHX9, DIP2A, DIP2C, DIPK2A, DISC1, DIXDC1, DLG1, DLG2, DLG4, DLGAP1, DLGAP2, DLGAP3, DLL1, DLX2, DLX3, DLX6, DMD, DMPK, DMWD, DMXL2, DNAH10, DNAH17, DNAH3, DNER, DNM1, DNMT3A, DOCK1, DOCK4, DOCK8, DOLK, DPP10, DPP3, DPP4, DPP6, DPYD, DPYSL2, DPYSL3, DRD1, DRD2, DRD3, DSCAM, DST, DUSP15, DVL3, DYDC1, DYDC2, DYNC1H1, DYRK1A, EBF3, ECPAS, EEF1A2, EFR3A, EGR3, EHMT1, EIF3G, EIF4E, EIF4G1, EIF5A, ELAVL2, ELAVL3, ELOVL2, ELP2, ELP4, EMSY, EN2, ENPP1, EP300, EP400, EPC2, EPHA1, EPHB1, EPHB2, EPPK1, ERBIN, ERG, ERMN, ESR2, ESRRB, ETFB, EXOC3, EXOC5, EXOC6, EXOC6B, EXT1, FABP4, FABP5, FAM47A, FAN1, FAT1, FBN1, FBRSL1, FBXL13, FBXO11, FBXO33, FBXO40, FCRL6, FEZF2, FGA, FGF13, FGF14, FGFR1, FHIT, FLNA, FMR1, FOXG1, FOXP1, FOXP2, FRG1, FRK, FRMD5, FRMPD4, FRYL, FXN, G3BP2, GABBR2, GABRA3, GABRA4, GABRB2, GABRB3, GABRG2, GABRG3, GALNT10, GALNT13, GALNT14, GALNT2, GALNT8, GAS2, GATM, GBE1, GDA, GFAP, GGNBP2, GIGYF1, GIGYF2, GLIS1, GLO1, GLRA2, GNAI1, GNAS, GNB1L, GNB2, GPC4, GPC5, GPC6, GPD2, GPHN, GPR37, GPR85, GPX1, GRB10, GRIA1, GRIA2, GRIA3, GRID1, GRID2, GRID2IP, GRIK2, GRIK3, GRIK4, GRIK5, GRIN1, GRIN2A, GRIN2B, GRIP1, GRK4, GRM5, GRM7, GSTM1, GTF2I, GUCY1A2, H1-4, H2BC11, H4C11, H4C3, H4C5, HACE1, HCFC1, HCN1, HDAC4, HDAC8, HDLBP, HECTD4, HECW2, HEPACAM, HERC1, HERC2, HIVEP2, HIVEP3, HLA-A, HLA-B, HLA-DPB1, HLA-DRB1, HLA-G, HMGN1, HNRNPD, HNRNPF, HNRNPH2, HNRNPK, HNRNPR, HNRNPU, HNRNPUL2, HOMER1, HOXA1, HRAS, HS3ST5, HSD11B1, HTR1B, HTR3A, HTR3C, HUWE1, HYDIN, ICA1, IGF1, IKZF1, IL1R2, IL1RAPL1, IL1RAPL2, ILF2, IMMP2L, INPP1, INTS1, INTS6, IQGAP3, IQSEC2, IRF2BPL, ITGA8, ITGB3, ITPR1, ITSN1, JARID2, JMJD1C, KANK1, KANSL1, KAT2B, KAT6A, KAT6B, KATNAL1, KATNAL2, KCNA2, KCNA3, KCNB1, KCNC1, KCNC2, KCND2, KCND3, KCNH5, KCNJ10, KCNJ15, KCNK7, KCNMA1, KCNQ2, KCNQ3, KCNS3, KCTD13, KDM1B, KDM2A, KDM2B, KDM3A, KDM3B, KDM4B, KDM4C, KDM5A, KDM5B, KDM5C, KDM6A, KDM6B, KHDRBS2, KIAA0232, KIAA1586, KIF13B, KIF14, KIF1A, KIF5C, KIRREL3, KIZ, KLF16, KLF7, KLHL20, KMT2A, KMT2C, KMT2E, KMT5B, KNG1, KPTN, KRR1, KRT26, LAMA1, LAMB1, LAS1L, LDB1, LDLR, LEMD3, LEO1, LEP, LHX2, LILRB2, LIN7B, LMTK3, LMX1B, LNPK, LRBA, LRFN2, LRFN5, LRP1, LRP2, LRRC1, LRRC4, LRRC4C, LZTR1, LZTS2, MACF1, MACROD2, MAGEC3, MAGEL2, MAOA, MAOB, MAP1A, MAP1B, MAP4K1, MAP4K4, MAPK3, MAPK8IP1, MAPT, MARK1, MARK2, MAST3, MBD1, MBD3, MBD4, MBD5, MBD6, MBOAT7, MCM4, MCM6, MCPH1, MDGA2, MECP2, MED12L, MED13, MED13L, MED23, MEF2C, MEGF10, MEGF11, MEIS2, MEMO1, METTL26, MFRP, MIB1, MINK1, MKX, MLANA, MNT, MRTFB, MSANTD2, MSL2, MSL3, MSR1, MSRA, MSX2, MTF1, MTHFR, MTOR, MTSS2, MUC12, MUC4, MYCBP2, MYH10, MYH4, MYH9, MYLK, MYO16, MYO1E, MYO5A, MYO5C, MYO9B, MYOCD, MYT1L, NAA10, NAA15, NAALADL2, NACC1, NASP, NAV2, NAV3, NBEA, NCAPH2, NCKAP1, NCKAP5, NCOA1, NCOR1, NDUFA5, NEGR1, NEO1, NEXMIF, NF1, NFE2L3, NFIA, NFIB, NFIX, NINL, NIPA1, NIPA2, NIPBL, NKX2-2, NLGN1, NLGN2, NLGN3, NLGN4X, NLGN4Y, NOTCH1, NOVA2, NPAS2, NPFFR2, NPTN, NR1D1, NR2F1, NR3C2, NR4A2, NRCAM, NRP2, NRXN1, NRXN2, NRXN3, NSD1, NSD2, NSMCE3, NTNG1, NTNG2, NTRK1, NTRK2, NTRK3, NUAK1, NUDCD2, NUP133, NUP155, NXF1, NXPH1, OCRL, OFD1, OPHN1, OR1C1, OR2M4, OR2T10, OR52M1, OTUD7A, OTX1, OXT, OXTR, P2RX5, P4HA2, PABPC1, PACS1, PACS2, PAFAH1B2, PAH, PAK1, PAK2, PAPOLG, PARD3B, PATJ, PAX5, PAX6, PBX1, PC, PCCA, PCCB, PCDH10, PCDH11X, PCDH15, PCDH19, PCDH9, PCDHA1, PCDHA10, PCDHA11, PCDHA12, PCDHA13, PCDHA2, PCDHA3, PCDHA4, PCDHA5, PCDHA6, PCDHA7, PCDHA8, PCDHA9, PCDHAC1, PCDHAC2, PCLO, PCM1, PDCD1, PDE1C, PDE3B, PDHA1, PDK2, PDZD8, PEBP4, PER1, PER2, PEX7, PHB1, PHF12, PHF14, PHF2, PHF21A, PHF3, PHF7, PHF8, PHIP, PHLPP1, PHRF1, PIK3CA, PIK3CG, PIK3R2, PITX1, PJA1, PLAUR, PLCB1, PLCD4, PLEKHA8, PLN, PLPPR4, PLXNA3, PLXNA4, PLXNB1, PNPLA7, POGZ, POLA2, POLR2A, POLR3A, POMGNT1, POMT1, PON1, POT1, POU3F3, PPFIA1, PPFIA3, PPM1D, PPP1R1B, PPP1R9B, PPP2CA, PPP2R1B, PPP2R5D, PPP3CA, PPP5C, PREX1, PRICKLE1, PRICKLE2, PRKAR1B, PRKCA, PRKCB, PRKD1, PRKD2, PRKDC, PRKN, PRODH, PRPF19, PRPF39, PRPF8, PRR12, PRR14L, PRUNE2, PSD3, PSMD11, PSMD12, PSMD6, PTBP2, PTCHD1, PTDSS1, PTEN, PTGS2, PTK7, PTPN11, PTPN4, PTPRB, PTPRC, PTPRT, PXDN, PYHIN1, QRICH1, RAB11FIP5, RAB2A, RAB39B, RAB43, RAC1, RAD21, RAD21L1, RAI1, RALA, RALGAPB, RANBP17, RAPGEF4, RASSF5, RBBP5, RBFOX1, RBM27, REEP3, RELN, RERE, RFX3, RFX4, RFX7, RGS7, RHEB, RHOXF1, RIMS1, RIMS2, RIMS3, RIT2, RLIM, RNF135, RNF25, RNF38, ROBO2, RORA, RORB, RPH3A, RPL10, RPS6KA2, RPS6KA3, RSRC1, RUNX1T1, SACS, SAE1, SAMD11, SASH1, SATB1, SATB2, SBF1, SCAF1, SCAF4, SCFD2, SCGN, SCN1A, SCN2A, SCN4A, SCN8A, SCN9A, SCP2, SDC2, SEMA5A, SENP1, SENP6, SERPINE1, SET, SETBP1, SETD1A, SETD1B, SETD2, SETD5, SETDB1, SETDB2, SEZ6L2, SF3B1, SGSH, SGSM3, SH3RF1, SH3RF3, SHANK1, SHANK2, SHANK3, SHOX, SIK1, SIN3A, SIN3B, SKI, SLC12A5, SLC1A1, SLC1A2, SLC22A15, SLC22A9, SLC23A1, SLC24A2, SLC25A12, SLC25A27, SLC25A39, SLC27A4, SLC29A4, SLC35B1, SLC35G1, SLC38A10, SLC45A1, SLC4A10, SLC6A1, SLC6A3, SLC6A4, SLC6A8, SLC7A3, SLC7A5, SLC7A7, SLC9A6, SLC9A9, SLCO1B3, SLFN5, SLITRK2, SLITRK5, SMAD4, SMARCA2, SMARCA4, SMARCC2, SMC1A, SMC3, SMG6, SMURF1, SNAP25, SNCAIP, SND1, SNTG2, SNX14, SNX5, SOD1, SON, SORCS3, SOS2, SOX5, SOX6, SPARCL1, SPAST, SPEN, SPP2, SPRY2, SPTBN1, SRCAP, SRGAP3, SRPRA, SRRM2, SRSF1, SRSF11, SSRP1, ST7, ST8SIA2, STAG1, STK39, STX1A, STXBP1, STXBP5, STYK1, SUPT16H, SYAP1, SYBU, SYCE1, SYN1, SYN2, SYNCRIP, SYNE1, SYNGAP1, SYNJ1, SYP, SYT1, SYT17, TAF1, TAF1C, TAF4, TAF6, TANC2, TAOK1, TAOK2, TBC1D23, TBC1D31, TBC1D5, TBCEL, TBCK, TBL1X, TBL1XR1, TBR1, TBX1, TBX22, TCEAL1, TCF20, TCF4, TCF7L2, TDO2, TECTA, TEK, TERB2, TERF2, TET2, TET3, TFB2M, TFE3, TGM1, THBS1, THRA, TLE3, TLK2, TM4SF19, TM4SF20, TM9SF4, TMEM134, TMEM39B, TMLHE, TNPO3, TNRC6B, TNRC6C, TNS2, TOP2B, TOP3B, TPO, TRAF7, TRAPPC2L, TRAPPC6B, TRAPPC9, TRIM23, TRIM32, TRIM33, TRIM8, TRIO, TRIP12, TRPC4, TRPC5, TRPC6, TRPM1, TRPM3, TRPM6, TRRAP, TSC1, TSC2, TSHZ1, TSHZ3, TSLIG3C, TSPAN17, TSPAN4, TSPAN7, TSPOAP1, TTI2, TTN, TUBGCP5, U2AF2, UBAP2L, UBE2H, UBE3A, UBE3C, UBN2, UBR1, UBR5, UIMC1, UNC13A, UNC5D, UNC79, UNC80, UPF2, UPF3B, USH2A, USP15, USP27X, USP30, USP45, USP7, USP9X, USP9Y, VAMP2, VASH1, VCP, VDR, VEZF1, VIL1, VPS13B, VPS54, VSIG4, VWA7, WAC, WASF1, WDFY3, WDFY4, WDR26, WDR37, WDR5, WNK3, WNT1, WWOX, WWP1, XPC, XPO1, XRCC6, YEATS2, YTHDC2, YWHAE, YWHAG, YWHAZ, YY1, ZBTB16, ZBTB18, ZBTB20, ZBTB21, ZBTB47, ZBTB7A, ZC3H11A, ZC3H4, ZFHX3, ZFX, ZFYVE26, ZMIZ1, ZMYM2, ZMYM3, ZMYND11, ZMYND8, ZNF18, ZNF292, ZNF385B, ZNF462, ZNF517, ZNF548, ZNF559, ZNF626, ZNF711, ZNF713, ZNF774, ZNF804A, ZNF827, ZSWIM6, ZWILCH
